Paper: PMC6890706 (part 4 of 5)
Source: Rummagene, which extracts columns of genes from supplementary tables. Genes are given as human symbols even where the study used another organism, and not in the table's order.

Column: 41467_2019_13329_MOESM6_ESM.xlsx-Supplementary_Data_3-Unnamed_255
Caption: to Cluster A and Cluster C separately (Bonferroni-corrected p value < 0.0001; Supplementary Data **3**)  Supplementary Data 3
Genes (7): UGDH, RPA3, EPS8, EGR3, LRP4, CHAF1A, PARP1

Column: 41467_2019_13329_MOESM6_ESM.xlsx-Supplementary_Data_3-Unnamed_256
Caption: to Cluster A and Cluster C separately (Bonferroni-corrected p value < 0.0001; Supplementary Data **3**)  Supplementary Data 3
Genes (8): RPL10A, UST, GREM1, PASK, CHAF1B, LRRC8C, ERCC6L, ELANE

Column: 41467_2019_13329_MOESM6_ESM.xlsx-Supplementary_Data_3-Unnamed_257
Caption: to Cluster A and Cluster C separately (Bonferroni-corrected p value < 0.0001; Supplementary Data **3**)  Supplementary Data 3
Genes (7): LRRN1, RPL13, ELMO1, CHD4, PCDH1, ESPL1, VCAN

Column: 41467_2019_13329_MOESM6_ESM.xlsx-Supplementary_Data_3-Unnamed_258
Caption: to Cluster A and Cluster C separately (Bonferroni-corrected p value < 0.0001; Supplementary Data **3**)  Supplementary Data 3
Genes (8): CHEK1, PDCD2, ZCCHC24, ELMO2, EYA1, WDR41, RPL22, LTBP4

Column: 41467_2019_13329_MOESM6_ESM.xlsx-Supplementary_Data_3-Unnamed_259
Caption: to Cluster A and Cluster C separately (Bonferroni-corrected p value < 0.0001; Supplementary Data **3**)  Supplementary Data 3
Genes (8): ELMO3, LUZP1, CCN5, CRYAB, CHEK2, PDK1, ABRAXAS2, RPL27A

Column: 41467_2019_13329_MOESM6_ESM.xlsx-Supplementary_Data_3-Unnamed_260
Caption: to Cluster A and Cluster C separately (Bonferroni-corrected p value < 0.0001; Supplementary Data **3**)  Supplementary Data 3
Genes (8): PFAS, PIMREG, ELP3, SFRP4, RPP40, MALT1, CHERP, WNT5A

Column: 41467_2019_13329_MOESM6_ESM.xlsx-Supplementary_Data_3-Unnamed_261
Caption: to Cluster A and Cluster C separately (Bonferroni-corrected p value < 0.0001; Supplementary Data **3**)  Supplementary Data 3
Genes (7): RUNX1T1, EMP2, SACK1D, MAMDC2, CHRND, RPS12, JADE1

Column: 41467_2019_13329_MOESM6_ESM.xlsx-Supplementary_Data_3-Unnamed_262
Caption: to Cluster A and Cluster C separately (Bonferroni-corrected p value < 0.0001; Supplementary Data **3**)  Supplementary Data 3
Genes (7): ADGRE2, FGL2, FANCI, PIK3CB, RPS16, CHST7, MAOB

Column: 41467_2019_13329_MOESM6_ESM.xlsx-Supplementary_Data_3-Unnamed_263
Caption: to Cluster A and Cluster C separately (Bonferroni-corrected p value < 0.0001; Supplementary Data **3**)  Supplementary Data 3
Genes (7): CHUK, RPS19, FBXL15, EMX2, MATN2, PIM2, MS4A6A

Column: 41467_2019_13329_MOESM6_ESM.xlsx-Supplementary_Data_3-Unnamed_264
Caption: to Cluster A and Cluster C separately (Bonferroni-corrected p value < 0.0001; Supplementary Data **3**)  Supplementary Data 3
Genes (7): PIPOX, RPS23, CAVIN1, FBXL7, CIAPIN1, MBNL1, ENG

Column: 41467_2019_13329_MOESM6_ESM.xlsx-Supplementary_Data_3-Unnamed_265
Caption: to Cluster A and Cluster C separately (Bonferroni-corrected p value < 0.0001; Supplementary Data **3**)  Supplementary Data 3
Genes (7): ENPEP, CIITA, PITPNC1, GIMAP4, RPS27, MCAM, FBXO31

Column: 41467_2019_13329_MOESM6_ESM.xlsx-Supplementary_Data_3-Unnamed_266
Caption: to Cluster A and Cluster C separately (Bonferroni-corrected p value < 0.0001; Supplementary Data **3**)  Supplementary Data 3
Genes (7): EPB41L5, TWIST1, CKAP5, FBXO43, RPS3, PLAAT3, MEF2C

Column: 41467_2019_13329_MOESM6_ESM.xlsx-Supplementary_Data_3-Unnamed_267
Caption: to Cluster A and Cluster C separately (Bonferroni-corrected p value < 0.0001; Supplementary Data **3**)  Supplementary Data 3
Genes (6): RPS5, CKS1B, EPHA2, PLCB3, GFPT2, FBXO5

Column: 41467_2019_13329_MOESM6_ESM.xlsx-Supplementary_Data_3-Unnamed_268
Caption: to Cluster A and Cluster C separately (Bonferroni-corrected p value < 0.0001; Supplementary Data **3**)  Supplementary Data 3
Genes (7): FBXW11, MEST, CKS2, EPHA3, RPS8, PMAIP1, LHFPL6

Column: 41467_2019_13329_MOESM6_ESM.xlsx-Supplementary_Data_3-Unnamed_269
Caption: to Cluster A and Cluster C separately (Bonferroni-corrected p value < 0.0001; Supplementary Data **3**)  Supplementary Data 3
Genes (7): RPSA, FBXW5, PNISR, CLASRP, MFNG, EPHA4, CXCR4

Column: 41467_2019_13329_MOESM6_ESM.xlsx-Supplementary_Data_3-Unnamed_270
Caption: to Cluster A and Cluster C separately (Bonferroni-corrected p value < 0.0001; Supplementary Data **3**)  Supplementary Data 3
Genes (7): RRM1, PNN, CLINT1, FER, EPHA8, SPOCK1, MIA

Column: 41467_2019_13329_MOESM6_ESM.xlsx-Supplementary_Data_3-Unnamed_271
Caption: to Cluster A and Cluster C separately (Bonferroni-corrected p value < 0.0001; Supplementary Data **3**)  Supplementary Data 3
Genes (7): CLNS1A, FGF10, RRM2, SPARC, PODXL, MICAL2, EPHB1

Column: 41467_2019_13329_MOESM6_ESM.xlsx-Supplementary_Data_3-Unnamed_272
Caption: to Cluster A and Cluster C separately (Bonferroni-corrected p value < 0.0001; Supplementary Data **3**)  Supplementary Data 3
Genes (7): MME, RUVBL1, VSIG4, CEP43, EPHB3, CLP1, POLE2

Column: 41467_2019_13329_MOESM6_ESM.xlsx-Supplementary_Data_3-Unnamed_273
Caption: to Cluster A and Cluster C separately (Bonferroni-corrected p value < 0.0001; Supplementary Data **3**)  Supplementary Data 3
Genes (7): RUVBL2, EPHB4, MMP2, CLPX, GPM6B, FIGN, POLR3G

Column: 41467_2019_13329_MOESM6_ESM.xlsx-Supplementary_Data_3-Unnamed_274
Caption: to Cluster A and Cluster C separately (Bonferroni-corrected p value < 0.0001; Supplementary Data **3**)  Supplementary Data 3
Genes (6): POU5F1, MPDZ, TRPC1, CNBP, FLNA, EPS8

Column: 41467_2019_13329_MOESM6_ESM.xlsx-Supplementary_Data_3-Unnamed_275
Caption: to Cluster A and Cluster C separately (Bonferroni-corrected p value < 0.0001; Supplementary Data **3**)  Supplementary Data 3
Genes (7): PLPP1, SDHC, MRGPRF, CNIH1, EPX, SNAI2, FOXM1

Column: 41467_2019_13329_MOESM6_ESM.xlsx-Supplementary_Data_3-Unnamed_276
Caption: to Cluster A and Cluster C separately (Bonferroni-corrected p value < 0.0001; Supplementary Data **3**)  Supplementary Data 3
Genes (7): IRAG1, PPM1B, CNOT1, ERBB4, FOXN3, GUCY1B1, SDHD

Column: 41467_2019_13329_MOESM6_ESM.xlsx-Supplementary_Data_3-Unnamed_277
Caption: to Cluster A and Cluster C separately (Bonferroni-corrected p value < 0.0001; Supplementary Data **3**)  Supplementary Data 3
Genes (7): FOXO4, PPP2R1B, ERG, MSRB3, CNOT3, PLXNC1, SEPHS2

Column: 41467_2019_13329_MOESM6_ESM.xlsx-Supplementary_Data_3-Unnamed_278
Caption: to Cluster A and Cluster C separately (Bonferroni-corrected p value < 0.0001; Supplementary Data **3**)  Supplementary Data 3
Genes (7): MSX1, SERPINH1, FSD1, ESAM, PPP2R2B, CNOT8, SYT11

Column: 41467_2019_13329_MOESM6_ESM.xlsx-Supplementary_Data_3-Unnamed_279
Caption: to Cluster A and Cluster C separately (Bonferroni-corrected p value < 0.0001; Supplementary Data **3**)  Supplementary Data 3
Genes (7): FZR1, CNTRL, SET, MTSS1, ETS1, PRDM14, FLI1

Column: 41467_2019_13329_MOESM6_ESM.xlsx-Supplementary_Data_3-Unnamed_280
Caption: to Cluster A and Cluster C separately (Bonferroni-corrected p value < 0.0001; Supplementary Data **3**)  Supplementary Data 3
Genes (7): COASY, F11R, MXRA7, MYH10, SLC16A1, GADD45A, PRIM1

Column: 41467_2019_13329_MOESM6_ESM.xlsx-Supplementary_Data_3-Unnamed_281
Caption: to Cluster A and Cluster C separately (Bonferroni-corrected p value < 0.0001; Supplementary Data **3**)  Supplementary Data 3
Genes (7): F2, SLC25A5, COL10A1, MYC, GEM, PRIM2, CSF2RB

Column: 41467_2019_13329_MOESM6_ESM.xlsx-Supplementary_Data_3-Unnamed_282
Caption: to Cluster A and Cluster C separately (Bonferroni-corrected p value < 0.0001; Supplementary Data **3**)  Supplementary Data 3
Genes (7): F2RL1, COL19A1, MYH11, SLC2A1, GFI1, PRKD3, TNC

Column: 41467_2019_13329_MOESM6_ESM.xlsx-Supplementary_Data_3-Unnamed_283
Caption: to Cluster A and Cluster C separately (Bonferroni-corrected p value < 0.0001; Supplementary Data **3**)  Supplementary Data 3
Genes (7): SMC2, PRKX, STRIP2, PMP22, COL1A2, GIGYF2, MYL9

Column: 41467_2019_13329_MOESM6_ESM.xlsx-Supplementary_Data_3-Unnamed_284
Caption: to Cluster A and Cluster C separately (Bonferroni-corrected p value < 0.0001; Supplementary Data **3**)  Supplementary Data 3
Genes (7): GINS1, SMC4, MYLK, COL5A2, PRMT3, COL21A1, SACK1D

Column: 41467_2019_13329_MOESM6_ESM.xlsx-Supplementary_Data_3-Unnamed_285
Caption: to Cluster A and Cluster C separately (Bonferroni-corrected p value < 0.0001; Supplementary Data **3**)  Supplementary Data 3
Genes (7): FAP, MYOCD, GINS2, PROM1, COL6A1, MMP2, SNRNP40

Column: 41467_2019_13329_MOESM6_ESM.xlsx-Supplementary_Data_3-Unnamed_286
Caption: to Cluster A and Cluster C separately (Bonferroni-corrected p value < 0.0001; Supplementary Data **3**)  Supplementary Data 3
Genes (7): GNG11, COMP, PRPF40A, SNRPA, FAT1, GML, NBL1

Column: 41467_2019_13329_MOESM6_ESM.xlsx-Supplementary_Data_3-Unnamed_287
Caption: to Cluster A and Cluster C separately (Bonferroni-corrected p value < 0.0001; Supplementary Data **3**)  Supplementary Data 3
Genes (7): PRPS1, SNRPA1, COPB1, FAT2, GOLGA2, CAV1, NDN

Column: 41467_2019_13329_MOESM6_ESM.xlsx-Supplementary_Data_3-Unnamed_288
Caption: to Cluster A and Cluster C separately (Bonferroni-corrected p value < 0.0001; Supplementary Data **3**)  Supplementary Data 3
Genes (7): COPS3, NETO2, FBXO45, PSIP1, GORASP1, SNRPD1, CDK14

Column: 41467_2019_13329_MOESM6_ESM.xlsx-Supplementary_Data_3-Unnamed_289
Caption: to Cluster A and Cluster C separately (Bonferroni-corrected p value < 0.0001; Supplementary Data **3**)  Supplementary Data 3
Genes (7): COPS5, SNX5, FCER1G, PTPN2, SDC2, NGF, GPR132

Column: 41467_2019_13329_MOESM6_ESM.xlsx-Supplementary_Data_3-Unnamed_290
Caption: to Cluster A and Cluster C separately (Bonferroni-corrected p value < 0.0001; Supplementary Data **3**)  Supplementary Data 3
Genes (7): GPSM2, SOX2, PTGDS, NGFR, CORO1A, PTPRZ1, FER

Column: 41467_2019_13329_MOESM6_ESM.xlsx-Supplementary_Data_3-Unnamed_291
Caption: to Cluster A and Cluster C separately (Bonferroni-corrected p value < 0.0001; Supplementary Data **3**)  Supplementary Data 3
Genes (7): FERMT1, NLGN2, HASPIN, COX11, NR3C1, SPAG5, PTTG1

Column: 41467_2019_13329_MOESM6_ESM.xlsx-Supplementary_Data_3-Unnamed_292
Caption: to Cluster A and Cluster C separately (Bonferroni-corrected p value < 0.0001; Supplementary Data **3**)  Supplementary Data 3
Genes (7): GSPT1, SYNM, FEZF1, NNAT, PUS1, COX17, SQLE

Column: 41467_2019_13329_MOESM6_ESM.xlsx-Supplementary_Data_3-Unnamed_293
Caption: to Cluster A and Cluster C separately (Bonferroni-corrected p value < 0.0001; Supplementary Data **3**)  Supplementary Data 3
Genes (7): PUS7, GTPBP8, COX5A, FEZF2, FAP, SRSF10, NNMT

Column: 41467_2019_13329_MOESM6_ESM.xlsx-Supplementary_Data_3-Unnamed_294
Caption: to Cluster A and Cluster C separately (Bonferroni-corrected p value < 0.0001; Supplementary Data **3**)  Supplementary Data 3
Genes (7): PYCR2, GTSE1, FFAR2, NUAK1, SS18, COX6C, NPTX2

Column: 41467_2019_13329_MOESM6_ESM.xlsx-Supplementary_Data_3-Unnamed_295
Caption: to Cluster A and Cluster C separately (Bonferroni-corrected p value < 0.0001; Supplementary Data **3**)  Supplementary Data 3
Genes (7): RAB3B, SSB, NRCAM, FGF10, WWTR1, COX7A2L, HAUS1

Column: 41467_2019_13329_MOESM6_ESM.xlsx-Supplementary_Data_3-Unnamed_296
Caption: to Cluster A and Cluster C separately (Bonferroni-corrected p value < 0.0001; Supplementary Data **3**)  Supplementary Data 3
Genes (7): NRG1, STIP1, FGF13, RABGAP1L, COX7B, FBLN1, HAUS2

Column: 41467_2019_13329_MOESM6_ESM.xlsx-Supplementary_Data_3-Unnamed_297
Caption: to Cluster A and Cluster C separately (Bonferroni-corrected p value < 0.0001; Supplementary Data **3**)  Supplementary Data 3
Genes (7): STOML2, RAD51AP1, NRP1, CPSF4, HAUS3, FGF19, MPDZ

Column: 41467_2019_13329_MOESM6_ESM.xlsx-Supplementary_Data_3-Unnamed_298
Caption: to Cluster A and Cluster C separately (Bonferroni-corrected p value < 0.0001; Supplementary Data **3**)  Supplementary Data 3
Genes (7): SUMO1, RAD54B, NRP2, HAUS4, CPT1A, SYNE1, FGF2

Column: 41467_2019_13329_MOESM6_ESM.xlsx-Supplementary_Data_3-Unnamed_299
Caption: to Cluster A and Cluster C separately (Bonferroni-corrected p value < 0.0001; Supplementary Data **3**)  Supplementary Data 3
Genes (7): TCF19, FGF8, NT5E, RAP1GAP2, HAUS5, CRCP, EFEMP2

Column: 41467_2019_13329_MOESM6_ESM.xlsx-Supplementary_Data_3-Unnamed_300
Caption: to Cluster A and Cluster C separately (Bonferroni-corrected p value < 0.0001; Supplementary Data **3**)  Supplementary Data 3
Genes (7): TCF7L1, NTF3, GIMAP6, FGFR1, RARRES2, HAUS6, CREBZF

Column: 41467_2019_13329_MOESM6_ESM.xlsx-Supplementary_Data_3-Unnamed_301
Caption: to Cluster A and Cluster C separately (Bonferroni-corrected p value < 0.0001; Supplementary Data **3**)  Supplementary Data 3
Genes (7): JCAD, FGFR4, CREG1, RBBP8, HAUS7, TCOF1, NTRK2

Column: 41467_2019_13329_MOESM6_ESM.xlsx-Supplementary_Data_3-Unnamed_302
Caption: to Cluster A and Cluster C separately (Bonferroni-corrected p value < 0.0001; Supplementary Data **3**)  Supplementary Data 3
Genes (7): TEAD2, CCL8, CRHR1, HAUS8, RCC2, NUDT10, FGR

Column: 41467_2019_13329_MOESM6_ESM.xlsx-Supplementary_Data_3-Unnamed_303
Caption: to Cluster A and Cluster C separately (Bonferroni-corrected p value < 0.0001; Supplementary Data **3**)  Supplementary Data 3
Genes (7): COL15A1, RFC3, FLNA, HELLS, CRHR2, NUDT11, TERF1

Column: 41467_2019_13329_MOESM6_ESM.xlsx-Supplementary_Data_3-Unnamed_304
Caption: to Cluster A and Cluster C separately (Bonferroni-corrected p value < 0.0001; Supplementary Data **3**)  Supplementary Data 3
Genes (7): RFC4, CRLF3, FLRT3, HEPACAM2, TGIF1, CHN1, NXN

Column: 41467_2019_13329_MOESM6_ESM.xlsx-Supplementary_Data_3-Unnamed_305
Caption: to Cluster A and Cluster C separately (Bonferroni-corrected p value < 0.0001; Supplementary Data **3**)  Supplementary Data 3
Genes (6): FLT1, HGF, CSE1L, TGIF2, RNF138, CRISPLD2

Column: 41467_2019_13329_MOESM6_ESM.xlsx-Supplementary_Data_3-Unnamed_306
Caption: to Cluster A and Cluster C separately (Bonferroni-corrected p value < 0.0001; Supplementary Data **3**)  Supplementary Data 3
Genes (7): CSF3, ROBO1, OSBPL6, THOC3, PDGFC, FMNL1, HINFP

Column: 41467_2019_13329_MOESM6_ESM.xlsx-Supplementary_Data_3-Unnamed_307
Caption: to Cluster A and Cluster C separately (Bonferroni-corrected p value < 0.0001; Supplementary Data **3**)  Supplementary Data 3
Genes (7): HMGA2, TIMM13, GEM, OSR1, FMNL3, RPS24, CSNK1G2

Column: 41467_2019_13329_MOESM6_ESM.xlsx-Supplementary_Data_3-Unnamed_308
Caption: to Cluster A and Cluster C separately (Bonferroni-corrected p value < 0.0001; Supplementary Data **3**)  Supplementary Data 3
Genes (7): ISLR, RRAS2, HMMR, TIMM44, CSNK2A1, FN1, OXTR

Column: 41467_2019_13329_MOESM6_ESM.xlsx-Supplementary_Data_3-Unnamed_309
Caption: to Cluster A and Cluster C separately (Bonferroni-corrected p value < 0.0001; Supplementary Data **3**)  Supplementary Data 3
Genes (7): FOLR1, PAMR1, HRAS, TIMM8A, GZMK, RRM2, CSNK2A2

Column: 41467_2019_13329_MOESM6_ESM.xlsx-Supplementary_Data_3-Unnamed_310
Caption: to Cluster A and Cluster C separately (Bonferroni-corrected p value < 0.0001; Supplementary Data **3**)  Supplementary Data 3
Genes (7): PARD6G, FOLR2, CSTF3, SPARCL1, TIMM8B, RRP15, HSP90AA1

Column: 41467_2019_13329_MOESM6_ESM.xlsx-Supplementary_Data_3-Unnamed_311
Caption: to Cluster A and Cluster C separately (Bonferroni-corrected p value < 0.0001; Supplementary Data **3**)  Supplementary Data 3
Genes (7): FOXB1, HTT, CTAG2, RUVBL1, TMEFF1, BNC2, PCBP4

Column: 41467_2019_13329_MOESM6_ESM.xlsx-Supplementary_Data_3-Unnamed_312
Caption: to Cluster A and Cluster C separately (Bonferroni-corrected p value < 0.0001; Supplementary Data **3**)  Supplementary Data 3
Genes (7): CTCF, BGN, PCDH18, HUS1, FOXC1, TOP2A, SALL1

Column: 41467_2019_13329_MOESM6_ESM.xlsx-Supplementary_Data_3-Unnamed_313
Caption: to Cluster A and Cluster C separately (Bonferroni-corrected p value < 0.0001; Supplementary Data **3**)  Supplementary Data 3
Genes (7): SALL2, PCDH19, TP53, FOXE1, MEOX2, CTPS1, HUS1B

Column: 41467_2019_13329_MOESM6_ESM.xlsx-Supplementary_Data_3-Unnamed_314
Caption: to Cluster A and Cluster C separately (Bonferroni-corrected p value < 0.0001; Supplementary Data **3**)  Supplementary Data 3
Genes (7): CTR9, ITM2A, TRIP13, ID2, PCDH7, FOXJ1, SALL4

Column: 41467_2019_13329_MOESM6_ESM.xlsx-Supplementary_Data_3-Unnamed_315
Caption: to Cluster A and Cluster C separately (Bonferroni-corrected p value < 0.0001; Supplementary Data **3**)  Supplementary Data 3
Genes (7): CTSO, FOXN1, PCDHGC3, ID4, IFFO1, SCGB3A2, TRIP6

Column: 41467_2019_13329_MOESM6_ESM.xlsx-Supplementary_Data_3-Unnamed_316
Caption: to Cluster A and Cluster C separately (Bonferroni-corrected p value < 0.0001; Supplementary Data **3**)  Supplementary Data 3
Genes (6): INCENP, PCOLCE, TTK, CUL1, FSCN1, SCNN1A

Column: 41467_2019_13329_MOESM6_ESM.xlsx-Supplementary_Data_3-Unnamed_317
Caption: to Cluster A and Cluster C separately (Bonferroni-corrected p value < 0.0001; Supplementary Data **3**)  Supplementary Data 3
Genes (6): CUL2, SEMA6A, INHBA, PDGFA, POFUT3, U2AF1

Column: 41467_2019_13329_MOESM6_ESM.xlsx-Supplementary_Data_3-Unnamed_318
Caption: to Cluster A and Cluster C separately (Bonferroni-corrected p value < 0.0001; Supplementary Data **3**)  Supplementary Data 3
Genes (6): PDLIM4, INO80, UBE2G1, SEPHS1, CUL4A, FUT7

Column: 41467_2019_13329_MOESM6_ESM.xlsx-Supplementary_Data_3-Unnamed_319
Caption: to Cluster A and Cluster C separately (Bonferroni-corrected p value < 0.0001; Supplementary Data **3**)  Supplementary Data 3
Genes (6): SERBP1, PDLIM7, CUL9, INTS3, FUT8, UBE2V2

Column: 41467_2019_13329_MOESM6_ESM.xlsx-Supplementary_Data_3-Unnamed_320
Caption: to Cluster A and Cluster C separately (Bonferroni-corrected p value < 0.0001; Supplementary Data **3**)  Supplementary Data 3
Genes (6): UGDH, PDPN, FYN, IQGAP3, CXCR4, SFRP1

Column: 41467_2019_13329_MOESM6_ESM.xlsx-Supplementary_Data_3-Unnamed_321
Caption: to Cluster A and Cluster C separately (Bonferroni-corrected p value < 0.0001; Supplementary Data **3**)  Supplementary Data 3
Genes (6): UQCR11, ITGB1, FZD3, CYB5B, PEG3, SFRP2

Column: 41467_2019_13329_MOESM6_ESM.xlsx-Supplementary_Data_3-Unnamed_322
Caption: to Cluster A and Cluster C separately (Bonferroni-corrected p value < 0.0001; Supplementary Data **3**)  Supplementary Data 3
Genes (6): PELO, ITGB3BP, SIRT1, GAPDHS, UQCRH, CYCS

Column: 41467_2019_13329_MOESM6_ESM.xlsx-Supplementary_Data_3-Unnamed_323
Caption: to Cluster A and Cluster C separately (Bonferroni-corrected p value < 0.0001; Supplementary Data **3**)  Supplementary Data 3
Genes (6): GAS6, PGF, CYP1A1, KDM8, SLC13A3, UTP18

Column: 41467_2019_13329_MOESM6_ESM.xlsx-Supplementary_Data_3-Unnamed_324
Caption: to Cluster A and Cluster C separately (Bonferroni-corrected p value < 0.0001; Supplementary Data **3**)  Supplementary Data 3
Genes (6): JTB, CYP2C18, VBP1, SLC16A1, PHLDA3, DRC4

Column: 41467_2019_13329_MOESM6_ESM.xlsx-Supplementary_Data_3-Unnamed_325
Caption: to Cluster A and Cluster C separately (Bonferroni-corrected p value < 0.0001; Supplementary Data **3**)  Supplementary Data 3
Genes (6): PHLDB1, SLC29A1, GATA2, VRK1, AJUBA, CYP51A1

Column: 41467_2019_13329_MOESM6_ESM.xlsx-Supplementary_Data_3-Unnamed_326
Caption: to Cluster A and Cluster C separately (Bonferroni-corrected p value < 0.0001; Supplementary Data **3**)  Supplementary Data 3
Genes (6): KATNA1, WBP11, SLC38A1, PKD1, GATA3, DAP3

Column: 41467_2019_13329_MOESM6_ESM.xlsx-Supplementary_Data_3-Unnamed_327
Caption: to Cluster A and Cluster C separately (Bonferroni-corrected p value < 0.0001; Supplementary Data **3**)  Supplementary Data 3
Genes (6): GBF1, SLC39A10, DARS1, PKD2, KATNB1, WDHD1

Column: 41467_2019_13329_MOESM6_ESM.xlsx-Supplementary_Data_3-Unnamed_328
Caption: to Cluster A and Cluster C separately (Bonferroni-corrected p value < 0.0001; Supplementary Data **3**)  Supplementary Data 3
Genes (6): WDR77, DAXX, GBX2, SLC6A8, PKNOX2, KHDRBS1

Column: 41467_2019_13329_MOESM6_ESM.xlsx-Supplementary_Data_3-Unnamed_329
Caption: to Cluster A and Cluster C separately (Bonferroni-corrected p value < 0.0001; Supplementary Data **3**)  Supplementary Data 3
Genes (6): SLC7A3, PKP1, CEP126, WEE1, GCNT1, DBF4

Column: 41467_2019_13329_MOESM6_ESM.xlsx-Supplementary_Data_3-Unnamed_330
Caption: to Cluster A and Cluster C separately (Bonferroni-corrected p value < 0.0001; Supplementary Data **3**)  Supplementary Data 3
Genes (6): PLA2G7, MAP10, XPO1, SMS, DBI, GDNF

Column: 41467_2019_13329_MOESM6_ESM.xlsx-Supplementary_Data_3-Unnamed_331
Caption: to Cluster A and Cluster C separately (Bonferroni-corrected p value < 0.0001; Supplementary Data **3**)  Supplementary Data 3
Genes (6): XRCC5, GFRA3, SNRPA, DCAF7, KIF11, PLCH2

Column: 41467_2019_13329_MOESM6_ESM.xlsx-Supplementary_Data_3-Unnamed_332
Caption: to Cluster A and Cluster C separately (Bonferroni-corrected p value < 0.0001; Supplementary Data **3**)  Supplementary Data 3
Genes (6): PLEKHA4, YAP1, GIPC1, DCK, KIF14, SNRPN

Column: 41467_2019_13329_MOESM6_ESM.xlsx-Supplementary_Data_3-Unnamed_333
Caption: to Cluster A and Cluster C separately (Bonferroni-corrected p value < 0.0001; Supplementary Data **3**)  Supplementary Data 3
Genes (6): GJA1, KIF15, SORL1, DCP2, YY1, PLS3

Column: 41467_2019_13329_MOESM6_ESM.xlsx-Supplementary_Data_3-Unnamed_334
Caption: to Cluster A and Cluster C separately (Bonferroni-corrected p value < 0.0001; Supplementary Data **3**)  Supplementary Data 3
Genes (6): KIF18A, ZIC3, DDB2, SOX2, GLG1, PLXNA2

Column: 41467_2019_13329_MOESM6_ESM.xlsx-Supplementary_Data_3-Unnamed_335
Caption: to Cluster A and Cluster C separately (Bonferroni-corrected p value < 0.0001; Supplementary Data **3**)  Supplementary Data 3
Genes (6): ZNF22, PODN, KIF18B, GLI3, DDX10, SPC25

Column: 41467_2019_13329_MOESM6_ESM.xlsx-Supplementary_Data_3-Unnamed_336
Caption: to Cluster A and Cluster C separately (Bonferroni-corrected p value < 0.0001; Supplementary Data **3**)  Supplementary Data 3
Genes (5): SPRY4, KIF20A, POPDC2, GOLPH3, DDX11

Column: 41467_2019_13329_MOESM6_ESM.xlsx-Supplementary_Data_3-Unnamed_337
Caption: to Cluster A and Cluster C separately (Bonferroni-corrected p value < 0.0001; Supplementary Data **3**)  Supplementary Data 3
Genes (5): POSTN, KIF20B, GP6, SRA1, DDX18

Column: 41467_2019_13329_MOESM6_ESM.xlsx-Supplementary_Data_3-Unnamed_338
Caption: to Cluster A and Cluster C separately (Bonferroni-corrected p value < 0.0001; Supplementary Data **3**)  Supplementary Data 3
Genes (5): KIF22, DDX19A, SRSF1, GPC6, POU3F1

Column: 41467_2019_13329_MOESM6_ESM.xlsx-Supplementary_Data_3-Unnamed_339
Caption: to Cluster A and Cluster C separately (Bonferroni-corrected p value < 0.0001; Supplementary Data **3**)  Supplementary Data 3
Genes (5): KIF23, SRSF7, GPLD1, DDX19B, PLPP1

Column: 41467_2019_13329_MOESM6_ESM.xlsx-Supplementary_Data_3-Unnamed_340
Caption: to Cluster A and Cluster C separately (Bonferroni-corrected p value < 0.0001; Supplementary Data **3**)  Supplementary Data 3
Genes (5): KIF25, GPM6A, SSB, DDX21, PLPP3

Column: 41467_2019_13329_MOESM6_ESM.xlsx-Supplementary_Data_3-Unnamed_341
Caption: to Cluster A and Cluster C separately (Bonferroni-corrected p value < 0.0001; Supplementary Data **3**)  Supplementary Data 3
Genes (5): DDX27, ADGRA2, ST6GAL1, KIF2A, PPP1R14A

Column: 41467_2019_13329_MOESM6_ESM.xlsx-Supplementary_Data_3-Unnamed_342
Caption: to Cluster A and Cluster C separately (Bonferroni-corrected p value < 0.0001; Supplementary Data **3**)  Supplementary Data 3
Genes (5): GPR15, DDX39A, KIF2B, PPP1R16B, SYNGR3

Column: 41467_2019_13329_MOESM6_ESM.xlsx-Supplementary_Data_3-Unnamed_343
Caption: to Cluster A and Cluster C separately (Bonferroni-corrected p value < 0.0001; Supplementary Data **3**)  Supplementary Data 3
Genes (5): TCF7L1, KIF2C, DDX39B, PPP1R18, ADGRG1

Column: 41467_2019_13329_MOESM6_ESM.xlsx-Supplementary_Data_3-Unnamed_344
Caption: to Cluster A and Cluster C separately (Bonferroni-corrected p value < 0.0001; Supplementary Data **3**)  Supplementary Data 3
Genes (5): PPP1R3C, KIF3B, DDX46, GPX1, CRIPTO

Column: 41467_2019_13329_MOESM6_ESM.xlsx-Supplementary_Data_3-Unnamed_345
Caption: to Cluster A and Cluster C separately (Bonferroni-corrected p value < 0.0001; Supplementary Data **3**)  Supplementary Data 3
Genes (5): KIF4A, TEAD4, DDX49, PPP2R2B, GRB14

Column: 41467_2019_13329_MOESM6_ESM.xlsx-Supplementary_Data_3-Unnamed_346
Caption: to Cluster A and Cluster C separately (Bonferroni-corrected p value < 0.0001; Supplementary Data **3**)  Supplementary Data 3
Genes (5): KIF4B, TERF1, GRB2, PRDM1, DDX51

Column: 41467_2019_13329_MOESM6_ESM.xlsx-Supplementary_Data_3-Unnamed_347
Caption: to Cluster A and Cluster C separately (Bonferroni-corrected p value < 0.0001; Supplementary Data **3**)  Supplementary Data 3
Genes (5): GRB7, KIFC1, PRICKLE1, TFAM, DDX52
